Paper: PMC12446076
Gene lists read by software from the paper's tables and supplementary files (Rummagene). Names were converted to human gene symbols, whatever the organism studied; row order is not kept.

Column: DataSheet1.docx-0-CRUDE_TUBULOIDS
Genes (27): BICC1, CACNA2D3, EEF1A1, EFNA5, ERBB4, FEM1A, FHIT, FTH1, GLIS3, IMMP2L, JMJD1C, KAZN, KCNIP4, MECOM, NALF1, NHS, PTPRM, RPA1, RPL41, RPLP1, RPS12, S100A11, S100A6, SDK1, SPP1, TMSB4X, TPT1
